Source: Rummagene, which extracts columns of genes from supplementary tables. Genes are given as human symbols even where the study used another organism, and not in the table's order.

Genes (243): C1QBP, ANGPTL7, CD68, JAK3, LEMD1, GFRA2, PCSK4, NFASC, S100A7, TSKU, YJEFN3, ADAM11, CDH3, TSPAN7, LRIG3, SLC25A42, PPM1G, PIWIL2, NFKB2, FTL, BAMBI, ZFP36L2, ZNF525, SLC25A29, CCDC13, ZNF580, CLEC19A, SMIM38, HMGCR, KIAA1549L, PHF1, MEX3D, ADAMTS9, SULT4A1, CCDC33, LAYN, SGK2, CX3CL1, STIM2, P3R3URF-PIK3R3, NFATC4, PDE2A, FRMD1, PER1, NACC2, HMGCS1, NICOL1, ARL6IP1, RAMP1, IRAK2, SPINK1, TRAK2, TMEM160, SGCD, LANCL2, NUPR1, CNTN6, NOL9, ARSI, FAM167A, GRM8, PCSK1N, RASSF4, TUBB3, ITIH5, RIN2, LRP2, CYP51A1, MOCS1, VWA5A, RRAD, DCX, MLYCD, SLC12A2, UTP20, MMD, MCL1, ABCD3, IL33, CLSTN3, KLHDC7A, GSDMB, DCAF6, SAXO4, SLC30A1, SLC27A1, GPRIN3, SHISA8, HMGA2, DNHD1, ZNF83, CLCN2, FAM193B, RRAS, TBC1D26, CACNA1I, UVSSA, ICAM5, PTK2B, DRAM2, NSFL1C, SLC16A10, GRK3, IL32, NOL3, ZNF579, RNF152, ELF3, DKK1, INHA, ZNF692, MAPRE3, UHRF1, JUND, SYCP2L, SDCBP2, CA11, KCND2, PROM2, KRT18, CHADL, PIM3, FNTB, ZFTA, NTN5, KAZALD1, SPOCD1, NPFFR1, ACSL3, UCHL1, KCNE1, TNFAIP3, C20orf203, NFKBIA, ATG16L2, MAP6, OC90, PNPLA7, ADRA2C, B3GALT6, GDF15, GSTM2, PIK3R2, BTG2, APC2, TBL2, CXCL1, HLA-E, DUOXA1, REL, LPGAT1, FAM13B, GPR173, PCYT2, BCL3, TPCN1, CCN3, SLC25A37, SCART1, PRRT2, CTXN1, ADAMTSL4, LDLR, ACAT2, SCUBE3, GTF3C6, MICAL1, FGFRL1, GRIK3, SFXN3, NWD1, HBA2, ABCA4, NOS1AP, SOD2, SQLE, FADS3, AKIRIN1, RCBTB2, LRRC75B, DEGS2, HBA1, UNC5CL, S100A1, VEGFA, DBN1, GAL3ST1, FASN, SEC31B, OSGIN1, HEMK1, PCDHB2, LCORL, ITGB8, HSF4, PRAG1, ELFN1, MAPK8IP3, CSF1, MUC5B, TUBA1A, ITM2C, TNFRSF14, CES3, PHLPP2, TPPP3, TDRD3, KRT8, PLCL1, TFPI2, MORN4, SLC6A12, PSAT1, TRIM36, MAP2K6, CTPS1, FAM221A, SEPTIN4, H2BC21, CLCNKA, PRPH, PDLIM3, C9orf72, TOB1, CXCL6, PPP4R1, PRPF31, PKNOX2, BIRC3, PHTF1, CFI, CDKN1B, COXFA4L2, GNB3, XYLT2, FADS2, CRYAB, MAP3K12, ADAMTS7, GET4, LMBR1L, TRIM69, RNFT2
Column: 41467_2026_78065_MOESM3_ESM.xlsx-RPE_-_DESeq2-Unnamed_7

Genes (1108): KHDRBS3, UHRF1, HKDC1, CDHR3, TIPE3, LZTS1, CYB561D2, PGAM4, ENO3, THSD7B, LRATD1, LAMTOR5, MFRP, MYBL2, SALL3, DLGAP5, NAV1, ZMYND12, RUNX2, ZNF442, SLC17A6, DNAAF1, FSAF1, PKM, CNTN2, STK32B, FAT3, NEIL2, MS4A7, ID1, TTC12, FGF1, CYBA, CXCL2, SYNJ2, BIRC7, C1orf115, MFSD2A, FRAS1, PTPRZ1, SH3RF3, CDK15, CCDC8, SMIM5, VSTM2B, LRAT, CLIC6, POU2F2, TMEM176A, GABRA3, FBXO24, ADRA2A, GPX3, SLC47A2, SUCNR1, TNNT3, TNNT1, MAP4K1, ZNF804A, SMTNL2, CRYGC, SACS, DRAM1, CYYR1, GGT5, B3GALT2, SCRT2, NRG4, CCDC18, TMEM176B, ALPK1, APLN, GABRB2, DTL, MTUS2, KIF4A, ITGA8, BMP7, VASH2, GPC3, SLC39A5, FZD7, DRAXIN, ANTXR2, KIF14, TMTC2, IER3, MATN2, GNG13, RPS27A, FJX1, CLDN11, FSTL3, EPB41L4A, NOAZFP, DCC, ACP5, NXPH4, DHRSX, ZNF703, MAFF, STEAP1, RPL41, PDGFA, LUZP2, S100A1, RIPOR3, ESPL1, FAM167A, CHRNB4, CACNA2D3, UPP1, ICAM1, COL4A1, PMEL, AFF3, H3C2, DLK1, NPY1R, NPAS2, TMDD1, SLC2A4RG, FABP12, SLC25A18, LOX, H3C8, VWC2L, ONECUT3, EEF1B2, GPR75, KITLG, DYNC1I1, PADI2, SYTL4, BTG2, CRB3, GRIP1, ARPP21, GUCA1A, TGIF1, KCNMB4, CYP26B1, PCK1, TPBG, PPIC, APOBEC3C, GREM1, ARSI, C3, DPCD, BID, CFB, COCH, TRABD2A, RAB41, MAPK10, PCDHB4, FAM86B1, NRXN1, RFX4, PTX3, FOXG1, RARRES2, PLA2G7, TPH1, SPON2, COL5A2, ADGRG2, C4A, SLC6A5, OLFML2A, RDH8, ONECUT1, TRH, SLIT1, PLD1, P2RY2, PAPPA, PIEZO2, VANGL1, IER2, EVC2, RPS10, GRID2, SLITRK1, ADSS1, LMO3, BCL2L10, PHLDB2, TTC39B, TSHZ3, MME, NTN1, ANXA1, FAM110B, POU4F2, MYOCD, MYL6, DHRS11, PKP1, TPX2, LTB4R, MNMIP1, ZIC2, KANK4, CALB2, JUND, GUCA1C, PCDHGA12, SERTM2, RHO, NR4A3, KCNC2, ARHGEF16, DRC8, GREB1L, AOX1, ADAM33, CLIC1, B3GLCT, MLXIPL, WNT16, PDSS1, BNIP3, ABHD12B, EPYC, LYAR, NKAIN3, HERC5, TRIM58, MMP16, OPN1MW2, UBASH3B, MDFI, SPARCL1, TNNI3K, GLRA1, BRINP2, GALR1, FAR2, CRYAA, PRDM8, TOMM7, FNDC1, CHRNA3, PLPP1, NHLH1, LYPD1, C15orf62, NKAIN1, CLMP, CDC50B, FAM228A, TMSB15B, PI15, PCDH9, NEUROD2, DUOX2, LGSN, CFI, CSMD2, METTL24, HSD17B2, H3C15, CRYBB3, WLS, ATRNL1, YJEFN3, MYO15B, SYCE3, ATAD3C, RIPOR2, NETO1, EYA1, UNC13D, ERBB4, MOXD1, ZDHHC23, CTSC, H1-5, CPNE6, LOXL4, PLXNC1, SEC61G, CTSS, H1-2, DCTPP1, ETV1, NHSL2, FGF11, FREM2, IL1R1, FAM162A, ROM1, PAIP2B, KIF20A, GRM5, BMP8B, SDK1, LINGO2, CHEK1, C3orf70, PPP2R2C, LMO4, H3C7, TAS2R13, NOG, MLC1, SLFNL1, PCDH7, SOX4, BFSP2, MAN1A1, PODN, SDF2L1, TF, CYRIA, ASPM, SH2D4A, GJA3, CDKL1, SCN3A, KCNA5, GLRA2, NOL4, EMP2, FIBCD1, FOXF1, BRIP1, SIAE, IL32, TMEFF1, PTPRB, ASXL3, GARIN1A, KNL1, DCT, CRYBA2, BRCA2, GCNT2, MGAT4C, PCDHB11, SBK1, TSHR, BNC2, HES5, RPL17, MFNG, SEC11C, MDGA1, TNFRSF9, GLB1L2, MYCN, RTKN2, ATOH7, CELF5, HS3ST1, GABRE, FSD2, TNFSF10, MIP, RPL21, NKX3-1, ULBP2, RBMS3, TNFRSF19, GABRQ, C1QTNF5, CBLN2, ADGRE5, VSX1, LGR5, GCGR, CENPS, COL26A1, CENPO, CA10, C1QL2, KIAA1210, LIM2, ENOX1, ZBTB16, HSD17B8, EFNA5, LIMS2, ADAMTS16, KIAA0040, SPAG8, ZNF705G, ODC1, LEFTY2, PCDH17, TRPC3, HMGB2, TENT5C, BIRC3, GPR52, TPD52L1, C4B, USH1C, CEBPD, TLL1, CD101, NIBAN1, NRXN3, RASAL1, KRT19, TTR, PTPRQ, TACR3, FAT4, CLDN1, SCUBE2, ANKRD33, PDGFRA, VAMP2, TRIM67, TOP2A, CDH20, SESN3, ADCYAP1, FAP, NRN1, GABRA1, LACTBL1, APOL1, DCX, KCNRG, C1QTNF4, EGFL7, HOPX, CHST1, CDC25B, TENM4, ZBBX, LDLRAD3, RAB11FIP4, DGKB, THBS1, TAS2R46, AQP4, ID3, S100A4, CPA6, CD40, DEPDC1B, FTCDNL1, MYOF, STK35, CYP21A2, SLC35F2, ACTA1, SCN11A, REPS2, SLC16A6, A2M, NUAK1, CACNG4, E2F7, TBX1, CLEC19A, PGAP1, CHRNA6, KRT18, PTPRO, CUX2, MACROD2, PRELID1, PTGER4, GLDC, GPX5, WDR72, ZNF804B, HSPE1-MOB4, DNPH1, CCDC88C, VCF2, ITGA1, PITPNC1, INPP5D, RPA3, CHST13, KCND1, PRODH, ABTB3, RALYL, METTL1, DPP10, EGR1, OSBPL10, LAMTOR2, ST8SIA2, IGFBPL1, ALDOC, PFKFB4, SLCO1C1, OPN1MW, DDIT3, POU3F2, MYO7A, ZFP36, BHLHE22, GNGT2, NPVF, ABCA8, HNF1B, ITGA10, FRZB, PKHD1L1, BMP5, HAPLN3, BDNF, ZNF215, WNT2B, MMP7, CDH9, PDE5A, MIS18BP1, ZNF441, IQGAP3, C6orf132, DMKN, HSD11B2, TMEM81, OLFML2B, CCN2, DGKI, NPTX2, PTH1R, SACK1D, GJC1, ITLN1, COX4I2, STARD5, UBQLNL, UBD, CRYBA1, KIF18B, APC2, LRRC55, BCL11A, DLX4, ADAMTS19, HLA-C, CPXM1, ADAMTS12, RSPH1, PLGLB2, ENO2, LGI1, SLC6A8, POU5F2, BIRC5, ADAMTS15, BFSP1, KALRN, ADPRHL1, OSMR, PDE3A, GRIK2, SLC30A2, CSRP1, TKTL1, PAX2, FAM13C, PRCD, AVPR1A, HSF4, AK7, PTPRR, HVCN1, PGK1, WNT6, ST6GAL1, SLITRK4, DOCK11, NCAM2, SUSD2, KCTD8, C12orf56, TMOD1, NAP1L2, SLC44A5, TCIRG1, EOMES, NKPD1, HTR2A, COL9A2, SH2D5, RSU1, HHIP, RBPMS, LRRC23, TIMP3, SAMD5, HDAC9, DNTTIP1, COL6A3, PCDHA9, TMEM266, LRRC37A2, JPT1, ARRDC3, TTN, TMC7, CHRM3, EMC9, PRSS56, MAB21L2, SSTR2, DOK3, MICA, CRYGS, S100A13, MYO16, CFAP263, LY6H, SLC15A3, NDUFB3, UNC5C, UXT, SPMIP9, SHISA2, SAMD3, TGM2, ANGPT1, MAP3K15, ARHGAP20, SLC16A4, TXK, RNASE1, GPR135, LPAR3, AVEN, HGF, PTGDS, LRRC37A3, TRMT112, PFKP, NCAN, FANCA, E2F1, ATF3, CABP5, SERPINB1, CPA4, ITGB3, KIFC1, GRM8, HK2, RPL35A, TGFA, SOX11, ABCA6, NKAIN2, NYAP2, RBM20, SLFN11, ARHGAP23, FAM43A, SLC1A1, LYPD6B, ITPR3, ITGA5, LRRC74B, THY1, LRRC3B, CRYBB2, PHACTR3, DUSP1, ABCB11, TMEM131L, RPS27, CD24, CPLX4, H2BC18, NEUROG1, EBF1, HMGN1, COLEC12, MELK, XKR8, S1PR3, GALNTL6, HSPB1, SLC18A2, MAP3K6, PDE7A, COL8A2, ADAMTSL4, RRM2, MYC, SGCD, BHLHE23, MELTF, TYRP1, MYH11, SPATA4, NDST4, CRYBB1, NR2F2, CENPN, DUSP15, ATP10B, MYADM, MOCOS, SLC16A7, HEMGN, OLFM3, CNR1, VIP, NTN3, GPR161, HOXC4, SCN1A, ABCA9, EMID1, PPP1R3E, CD74, FAM131C, NXPH2, PRDX5, PCYOX1L, C2CD4C, EMB, MGARP, OPN1LW, MET, CLUL1, PPM1N, SAP25, ST3GAL1, MCHR1, FAM20A, DYRK4, INS-IGF2, ZBTB8B, CDH1, COL9A3, HGFAC, GRB7, CDCA3, NNAT, COL17A1, SATB2, CRYM, KLHL1, PRAG1, EGR3, SMOC1, EXPH5, CTSH, CACNB4, TFAP2E, SLC35F3, PLXDC2, SLC26A7, NUDT10, IQCN, OPN1MW3, GNAT2, TMEM158, BCL2, CEP55, PCDH11Y, MEGF11, C7, TM4SF1, SLC38A4, KIF26A, ASB5, WT1, PLA2R1, PIGW, OR51B5, RUNX1, ADAMTS14, HOXB3, H2AC13, BEX2, GPR179, ZFHX3, CDCA4, LTBP1, FUT3, ATP1A2, H2AC14, IRX3, RPS17, EPHA7, PLEKHG2, CYSLTR2, MAL2, PPM1J, NLRC5, GCHFR, NECAB1, CRYBG3, SP7, PDE3B, NFKBIZ, ITGB4, PAMR1, NOTUM, SCARF1, CLEC14A, PCDH19, HMGCS2, JPH2, LCNL1, IFITM3, KLF5, IGFBP3, PLPPR3, RNF32, THBS4, KIAA1755, DSCAM, FAM107B, NIBAN3, OR6B3, DAB1, SH3RF2, RIPPLY2, ROR1, GRK1, CD248, BTBD17, HELLS, PMFBP1, C1QL4, KLK5, LAMB1, ST6GALNAC5, ARC, IKZF3, RTL9, POLR3K, ZMAT4, FBXO4, ITGA11, ERAP2, PTGIS, ADAMTSL1, SOX10, RXFP3, CCDC163, MARCKS, SOX1, LRRC7, HRH1, KRTCAP3, PCGF1, RNF212, FGFRL1, METTL27, GRPR, TLE1, NMUR1, IGFN1, UQCC3, DUSP28, ELAVL4, TMEM107, ROBO1, PNCK, RARRES1, SGCZ, SOCS3, NR2F1, APOL4, UGT3A2, TAGLN3, INSM1, CRYGD, PTGER3, TMEM132B, CNIH2, CCN1, FAM78A, CRISPLD1, TAMALIN, ZNF66, MKI67, CLVS1, PCOLCE, NID2, GAS2, ATP6V0A4, IRF1, EBF3, DOCK5, BEST1, MGP, PCDH11X, CENPK, WFDC2, POU2AF1, PHF19, FBXL7, PRR15, GTSE1, MUC19, DPEP1, H2AC16, PCDHB7, IRX2, STAP2, LAMA3, FOXP1, COL6A6, FEZF1, E2F2, LAMA4, EGF, TFAP2A, RAD54L, KY, BCL2L15, MARCHF4, SAG, MYO1B, PRPF31, ANPEP, CHST9, ADAMTS18, SLC17A8, DOC2A, DLL3, MEX3D, CCL2, IFIT1, FPGT-TNNI3K, MRPS24, H3C14, COXFA4, GDF9, KCNK3, SFRP4, GNA14, CCKBR, DPM3, SFRP2, C6orf163, FOSB, GFRA1, ANLN, RELB, KIF17, SIX1, COL16A1, TYR, NLRP14, TAGLN, RSPO2, CNTNAP4, ST8SIA6, DNAJA4, TGFBR2, FOS, RILP, CHST6, PLAT, LDHA, SYT4, PDE6A, EGR2, FSTL1, NEFL, DSC1, JUNB, TNFSF13B, PLCL1, VEGFC, KCNK10, NEUROD6, PRDM13, MAFB, LHX9, BLVRB, PRLR, SEMA5A, PPP1R1A, EYA4, FILIP1, TAFA2, SKA3, SLCO5A1, MAGEB17, TBC1D1, BLACAT1, KIF26B, GAP43, TROAP, MYB, MESP2, ADM, ART3, TBC1D4, EMX1, C20orf204, TMEM72, SVEP1, CAVIN4, CCDC33, GPRC5A, RHCE, ARHGAP6, CTXN1, ST8SIA5, ZNF69, SPATA24, SERPINA3, ETV6, KCNG3, SERPING1, RDH12, RIBC1, ZNF433, OC90, S100A10, SHISA9, SNCAIP, ANXA2, CAPN6, TRIM7, C16orf86, OXTR, IGF2, PDE1A, BRINP3, CA2, P2RX7, TXLNB, PFDN5, CKM, PDE6B, H1-3, NOL3, OVCH1, TMEM74B, LRMDA, TRPM8, PDE6H, C5orf63, DCN, STXBP6, MYH7, COL19A1, CRYBA4, TCIM, VCAN, PDE6G, CSF1, CDC6, MASP2, LRRN1, SLC7A2, TMTC1, TMEM255B, SCN2B, BARHL2, SPRN, E2F8, PNLDC1, CDKN2B, FAM181B, FOSL2, TRAPPC6A, OIT3, HSF5, IL17RD, ZNF385D, TTC9B, SFRP5, FOXM1, CDH7, NOTCH3, GIPR, RANBP3L, NHLH2, SLC6A16, CLIC5, NDUFS6, DOK7, PCDHB6, GATA6, DKK1, USH1G, INHA, VCAM1, CTH, CCDC170, PTPRK, CCER2, STRIP2, SPAG4, PLA2G4E, H1-4, CLEC2A, GPR37, HASPIN, MAP3K19, LRRTM3, EPHA6, GPR83, ATP5MGL, CNTNAP3
Column: 41467_2026_78065_MOESM3_ESM.xlsx-Retinal_organoid_-_DESeq2-Unnamed_7

Genes (303): CAPN10, HAGHL, ABR, NEMP1, MOCS1, SF1, TEAD4, MYO5A, PER3, SLC2A11, STK25, KIF12, FKRP, CELF1, ZNF516, ENTREP3, SRRM1, PI4KB, MADD, CCNYL1, SLC25A29, CIMAP3, CIZ1, DNAJC19, RANBP1, GTF2I, SEC24B, AMDHD2, PNPLA8, NRBP2, NEK11, GOLGA4, LIG3, POLD4, METTL22, TFRC, PCNX2, ZNF708, TRPM1, SRSF6, PCGF1, TBKBP1, TMEM161A, PKNOX2, PDLIM2, SBF1, FADS3, NCOR2, CALM3, WDR6, LYPLA1, ST3GAL4, PDGFRB, ADSS1, KMT2C, IDUA, TPST2, PMM2, ARVCF, ELOVL7, CD63, ST7, EPB41L3, FLVCR2, RABL6, SFXN5, TMBIM1, RNF38, PLEKHA6, PTPRQ, COL11A2, COL27A1, MBD5, MID1, WARS1, BAP1, KDSR, CPSF7, SLC66A3, NPR2, MAP4, OSBP2, PRMT7, DNAJC7, FN1, CELSR2, RPL31, SRRT, GPHN, SLC37A4, TMEM116, ANK2, MROH1, FUZ, DUS4L-BCAP29, MPHOSPH9, TSPAN10, NEDD4L, PLAG1, DPH6, RUFY1, ARHGAP12, TNK2, FIGN, ABCA7, KRIT1, TBL1X, INPPL1, DPP7, ZBTB17, CLN3, IQCK, CCS, ELAC2, ILF3, PAK4, TMEM161B, ZFYVE19, PSME2, STXBP4, HEATR5B, SHMT2, ABCC6, BCL9L, ITPA, DICER1, PARN, LCTL, PRPF31, INTS1, REPIN1, KMT2A, NDUFS2, TBC1D20, MFRP, UQCRB, CREM, NR1H3, PROS1, SPON2, ANGEL2, FER, CHD4, COQ4, LOXL1, ZNF444, UPP1, SLC25A26, RAB17, TMEM220, OBSCN, POMT1, NAP1L1, DZIP1, MINK1, LAMA3, FXYD3, ZBTB20, RPRD1A, PIP5K1B, FASTKD4, WDR20, OTUD5, GPR143, UBE2E1, EIF4G3, TPK1, SLC23A2, CACNB4, P4HB, UBE3A, RANGRF, TMEM176B, TMTC2, HMGN3, H3-3B, FOXP4, IRF9, BTN3A3, DNAH14, PIGG, CNTN3, NASP, GTF2IRD2B, MARCHF8, GDPD5, PPM1M, MAP2K7, ATXN3, SDCCAG8, SLC25A13, NXPE3, SCFD1, KBTBD3, SBNO2, ALDH16A1, SSH1, NINL, MKI67, CELF2, CHIC1, ZNF189, CCDC148, EPOR, RGL3, TRIM5, PSMA6, TOP6BL, ERC1, RORC, SNX25, RNF182, UAP1L1, NUBP2, COPS5, CRTAP, SLC16A8, PAFAH2, PACRGL, AKT1, USP32, INIP, CYB5R5, CTDSPL2, ST7L, NADK, ZNF292, GCLM, KCTD20, DNHD1, SIRPA, CCP110, WDR27, NBEAL2, PEX1, MATCAP2, PIP5K1A, PIGB, ABHD18, FGFR2, NCOA3, CROCC, IDNK, HIRIP3, AP4M1, USP40, PRPSAP2, MSH5, ATP7B, MST1R, SYNGR2, STK36, STARD10, RBM5, RALGPS1, MMP11, COP1, NBEA, PIP5K1C, PEAK1, NPEPPS, IFT172, DENND3, TBCEL, ARL16, TMEM134, ENOSF1, FBXO38, SLC75A1, CAPN2, TTC39A, TCTN3, GPR173, LOC728743, SCARB1, TRPM3, DESI1, PLXNB2, IPO9, ADIPOR2, NRP1, PLEKHA7, ABCD4, NOD1, ARHGEF4, MRPL55, SLC12A5, EXD2, PCCB, MAX, AAMDC, ZNF248, DDX56, ELN, HSDL2, ATL3, CCDC191, SNX21, SETD5, PILRB, ELP2, CFAP70, AREL1
Column: 41467_2026_78065_MOESM4_ESM.xlsx-RPE_DS-Unnamed_1

Genes (302): TBKBP1, SDCCAG8, DPP7, NUBP2, ATXN3, ANK2, INPPL1, H3-3B, SRSF6, INIP, FLVCR2, EPOR, MAP2K7, HAGHL, RGL3, RALGPS1, FUZ, ELP2, STK25, ZNF444, DNAJC7, POMT1, NBEAL2, NCOA3, POLD4, ILF3, SLC12A5, UAP1L1, PCCB, RANBP1, TEAD4, TMBIM1, PIP5K1C, UBE3A, COP1, GPHN, SLC25A29, SLC16A8, SLC25A13, HMGN3, PIGG, ST7, PKNOX2, REPIN1, NRBP2, OSBP2, ATP7B, RPRD1A, CCNYL1, LCTL, MATCAP2, ANGEL2, TPST2, LIG3, SNX25, PDGFRB, WDR20, WDR6, AMDHD2, GPR143, ABR, MID1, NEK11, INTS1, CHIC1, USP32, USP40, ZBTB20, TRPM3, CREM, CFAP70, TRPM1, GOLGA4, PCNX2, CALM3, SIRPA, RABL6, PLEKHA6, DENND3, CIMAP3, SBF1, ELOVL7, OTUD5, MINK1, MRPL55, ARHGEF4, ELAC2, PROS1, MMP11, SHMT2, UPP1, TMEM116, TPK1, NPEPPS, DZIP1, MPHOSPH9, UBE2E1, CLN3, TCTN3, NEDD4L, TFRC, CCDC191, PIP5K1A, DNAH14, CCDC148, SYNGR2, CPSF7, IDUA, COL11A2, CROCC, GTF2IRD2B, ABCD4, MKI67, CACNB4, MOCS1, MAP4, NEMP1, ENOSF1, CAPN2, NAP1L1, ABHD18, ADIPOR2, PMM2, CRTAP, RUFY1, ZNF516, ZNF189, FGFR2, ARL16, SLC2A11, SPON2, HIRIP3, MYO5A, SLC37A4, NR1H3, PCGF1, CELSR2, NBEA, FBXO38, PEAK1, SF1, IPO9, ST3GAL4, CELF1, COQ4, SSH1, KBTBD3, TBCEL, PARN, PNPLA8, NDUFS2, NASP, FADS3, PRMT7, KCTD20, SBNO2, SNX21, LOXL1, RNF182, GPR173, UQCRB, CD63, STARD10, PLXNB2, DESI1, PPM1M, CELF2, TMEM176B, BAP1, PILRB, SCFD1, NCOR2, KIF12, NADK, PSME2, MARCHF8, FXYD3, DICER1, GTF2I, COL27A1, BCL9L, AREL1, GDPD5, SEC24B, PRPF31, AP4M1, SFXN5, CCS, SETD5, MROH1, NPR2, FASTKD4, CCP110, KMT2C, RNF38, IFT172, AKT1, EIF4G3, NOD1, PLAG1, FKRP, STXBP4, TRIM5, DPH6, PTPRQ, HSDL2, KDSR, RORC, PIGB, PACRGL, DUS4L-BCAP29, PDLIM2, DNHD1, TBC1D20, KRIT1, ERC1, TMEM134, HEATR5B, DDX56, ATL3, PER3, IDNK, IRF9, ENTREP3, CNTN3, RBM5, EPB41L3, SLC25A26, ZNF708, NRP1, PEX1, TSPAN10, OBSCN, FER, PI4KB, TOP6BL, GCLM, SRRT, MAX, TTC39A, SCARB1, PSMA6, ABCA7, NINL, KMT2A, ELN, SLC66A3, RAB17, ABCC6, PRPSAP2, FIGN, MSH5, DNAJC19, ADSS1, FOXP4, P4HB, TNK2, WARS1, SRRM1, SLC75A1, ST7L, MFRP, TMEM220, FN1, ZBTB17, PAFAH2, ITPA, CTDSPL2, ARVCF, MST1R, METTL22, CAPN10, CYB5R5, PIP5K1B, CIZ1, PAK4, ALDH16A1, LYPLA1, STK36, WDR27, TBL1X, CHD4, IQCK, RANGRF, ARHGAP12, ZNF248, TMEM161B, PLEKHA7, COPS5, MADD, TMTC2, BTN3A3, TMEM161A, MBD5, EXD2, LAMA3, ZNF292, ZFYVE19, RPL31, SLC23A2, AAMDC, NXPE3
Column: 41467_2026_78065_MOESM4_ESM.xlsx-RPE_DS-Unnamed_2

Genes (340): ATXN7L1, SLC35D2, MACROD2, GBA2, DNAH14, CD47, ISG20, MAP4K4, PIGQ, PECR, WNK2, DLST, LAMA1, AHI1, SEZ6L, ZNF274, KANK1, LETM1, XPNPEP1, L1CAM, AP4M1, ATP6V0B, ZNF562, TRIM27, ULK4, CHD5, FTSJ3, ASGR1, RANGAP1, UBE3A, CLCC1, AMZ2, RBM33, HEY1, N4BP2L2, CATSPER2, SBNO1, ZFP69B, RAPGEF6, GUK1, CLTCL1, SFXN5, BICDL1, PXK, TSPAN31, EPHX2, PSD, BICRA, PRP4K, PTPA, ALDOC, HPS1, DERL2, SPECC1L, GTF3C1, MTMR14, TRPT1, VRK3, TMCO6, NDRG2, PTCH1, STRN3, ITGB1, ATG13, CHMP2B, DMPK, COA8, NEDD4L, SUZ12, ERBIN, CAPN10, KMT5B, RPL13A, KDM5C, ZNF263, DTNA, NCLN, MAN1B1, BMS1, CNGB1, NCAM2, SMARCC1, SSRP1, KIF21B, ZNF385A, PPIH, LSS, MOCS2, RPS6KA3, CNTN1, FRYL, SETD2, DOCK4, TCEA1, DNHD1, TMBIM6, OFD1, PKP4, NAT9, SHARPIN, SIRAL2, SPRING1, UBA1, NRBP2, ENO2, ACTN2, RABEPK, XDH, DNM1, CORO6, ALG10, NEK11, ALKBH2, EMSY, OCIAD1, TEX22, ABCB6, NPHP1, CROCC, NOL6, ADAM15, MTCH1, PCBP3, FAM185A, ZNF320, ABCB8, SETD5, ANO8, FAM111A, MAP3K10, SPATS2, FOXRED2, ATPAF2, THOC2, BRSK2, TMEM181, RBM5, KMT2C, RHBDF1, EML2, SEMA5B, POMT1, RBM34, PCDH7, GPR108, FOCAD, ZNF283, CSPP1, CDK10, SAMD14, EXOG, COL4A4, DENND6B, KMT2A, ETFDH, SEC31B, MTFP1, ZCCHC7, FAM168B, CRTC2, AASS, SPATA20, ALG5, TLE2, IFRD2, TESK1, CXXC1, SPG7, TTLL11, THRB, ARAP3, PIGG, RUSF1, CTSV, MYL5, C1orf54, IL11RA, CIC, ARHGEF28, SNRNP48, CSMD2, ELAVL1, APBA1, PPEF2, GRB10, CSDE1, TPCN1, PRDM1, BBS2, ATIC, CFAP69, ELP3, CNN2, HNRNPU, TINF2, RNF4, ACHE, SLC25A12, MTA1, SPIN1, CEP170B, SLC25A35, PGGHG, FBRS, DGKE, SLC1A7, KRABD2, SIPA1L2, LMLN, CDH23, ANKRD36C, FAM149B1, POLB, SCARF2, WDR97, ANAPC4, NUP160, TMEM232, RGS7, MED13, TMUB2, CHMP1A, PRR14L, FYRD1, COPS7A, STARD3NL, LBR, GON4L, PNPT1, ALMS1, ZNF517, PTP4A3, ZNF334, CTPS2, ANKDD1A, SSR2, KIF27, HEXD, SYNE1, SRRM3, CFAP119, VPS53, EPHA7, SMARCAD1, RNF115, DNM1L, TBCK, NEURL4, RPGR, BBX, RPS12, LHFPL4, E2F4, MCRS1, SPTBN5, IARS1, SPEF2, ANK2, RALGPS1, DNMT1, NBPF12, DPY19L4, FAAP100, ZNF326, PRPF39, MINK1, TRIP6, DENR, CERS4, TULP1, E4F1, CARMIL3, BRD10, MSMO1, ST3GAL3, PIGT, GOSR2, CACNA1F, TCF25, ZFAND6, TCTN2, TRIP4, NPM3, DZIP3, RANBP3, IGSF9, APTX, MYBBP1A, MRRF, SLC12A4, MTRF1, CPEB4, PEA15, RGS12, EIF4E, CHKA, MAU2, MOK, SLC37A4, PRPF31, IQCK, CLK4, ATL2, CEP19, DGKZ, OSCP1, RIOX2, AAMDC, CDK16, DTX3, PHF20, ATP8B2, NIT2, SPPL2A, NTM, GRM6, KCNH6, MTO1, TASOR2, CEP112, CAMSAP1, PROSER3, MAP2K4, ZNF514, PTS, SEPTIN4, KDM6B, MEAK7, MRPL33, PTCHD4, CIAO3, COPB2, TAF2, LPCAT4, RTKN, ZNF557, SLC27A6, PDXDC1, CARF, MLXIP
Column: 41467_2026_78065_MOESM4_ESM.xlsx-RO_DS-Unnamed_1

Genes (341): MED13, ANK2, CHKA, CPEB4, NAT9, XDH, ALDOC, TULP1, SLC37A4, APBA1, FBRS, LHFPL4, ZFP69B, ATP8B2, TTLL11, TMEM232, PRPF31, C1orf54, SLC25A35, RIOX2, CEP19, BICRA, CTPS2, RPS12, IQCK, HEXD, MINK1, TCF25, ZFAND6, ZNF562, CHMP1A, KMT5B, MTRF1, GON4L, FTSJ3, TMBIM6, FAM111A, SLC1A7, LBR, MLXIP, PSD, EML2, KMT2A, MOK, PPEF2, LETM1, FYRD1, FOCAD, RBM33, GUK1, SEC31B, APTX, RHBDF1, CACNA1F, TSPAN31, HNRNPU, DTX3, PRP4K, MYBBP1A, VRK3, ACTN2, EXOG, GRM6, COPB2, KIF27, RANBP3, TPCN1, PIGQ, ATXN7L1, CXXC1, AMZ2, PRR14L, BBX, KRABD2, SPATS2, MAP2K4, CFAP69, HEY1, TEX22, KMT2C, NIT2, TAF2, ISG20, RGS12, SLC27A6, TINF2, ALMS1, IGSF9, IARS1, PNPT1, DZIP3, SPECC1L, MCRS1, RANGAP1, DNM1, MAN1B1, MAP3K10, CARMIL3, PTCHD4, CLTCL1, RUSF1, CIAO3, ZNF283, THOC2, DOCK4, ITGB1, BBS2, NEK11, SBNO1, SPPL2A, RABEPK, MAP4K4, CORO6, PHF20, TRIP4, TRIP6, RAPGEF6, FAM168B, TASOR2, CRTC2, PEA15, CAPN10, POMT1, NRBP2, ADAM15, SPTBN5, EIF4E, SETD5, DPY19L4, CLK4, CSPP1, SPRING1, DNHD1, MEAK7, TRIM27, N4BP2L2, KCNH6, CLCC1, GPR108, SPEF2, TCTN2, PROSER3, BRD10, NOL6, PCBP3, SEMA5B, ENO2, CNGB1, PRDM1, NUP160, MTCH1, ETFDH, BRSK2, SIPA1L2, SSR2, NTM, DTNA, VPS53, RNF115, MRRF, ALG5, CATSPER2, SLC12A4, SIRAL2, RPL13A, PRPF39, KIF21B, UBE3A, AHI1, ANKRD36C, DGKE, RNF4, STRN3, DERL2, NDRG2, CAMSAP1, DLST, PECR, LAMA1, ELAVL1, FAAP100, CDH23, ARHGEF28, PIGG, CTSV, RPS6KA3, ERBIN, E2F4, IFRD2, ANO8, SHARPIN, SPG7, DMPK, CNTN1, TMCO6, PTPA, GBA2, ZNF274, TLE2, SPIN1, RPGR, MACROD2, DENR, SMARCAD1, MTO1, ATP6V0B, LPCAT4, HPS1, LMLN, CSMD2, BMS1, L1CAM, IL11RA, ZNF320, WNK2, COL4A4, NEDD4L, CEP112, SETD2, CARF, ABCB8, TRPT1, ALG10, CDK10, ZCCHC7, ARAP3, GOSR2, DGKZ, RTKN, ATPAF2, GRB10, PXK, NPHP1, PPIH, OCIAD1, NPM3, SUZ12, DNAH14, CSDE1, AASS, RGS7, MSMO1, KDM5C, TMUB2, ZNF557, ZNF334, SCARF2, OSCP1, KDM6B, STARD3NL, OFD1, DNMT1, GTF3C1, NCAM2, WDR97, SEZ6L, ZNF263, FAM185A, DNM1L, TBCK, ULK4, E4F1, CIC, CEP170B, ACHE, SEPTIN4, SAMD14, CERS4, SMARCC1, XPNPEP1, PTS, RBM5, PIGT, MTMR14, CNN2, SLC35D2, EPHX2, KANK1, TMEM181, ZNF517, SPATA20, NBPF12, MOCS2, PGGHG, EPHA7, MTFP1, CDK16, ANKDD1A, NEURL4, AAMDC, PTCH1, FRYL, SSRP1, PCDH7, THRB, AP4M1, ZNF514, RALGPS1, CHMP2B, TESK1, DENND6B, ZNF385A, PTP4A3, POLB, ATG13, SNRNP48, SYNE1, SFXN5, ANAPC4, SRRM3, CD47, MYL5, ALKBH2, RBM34, MAU2, CROCC, PDXDC1, SLC25A12, MTA1, PKP4, ABCB6, NCLN, LSS, ASGR1, BICDL1, UBA1, ST3GAL3, TCEA1, CFAP119, ZNF326, ATL2, CHD5, ELP3, FOXRED2, COA8, BORCS8-MEF2B, COPS7A, EMSY, FAM149B1, MRPL33, ATIC
Column: 41467_2026_78065_MOESM4_ESM.xlsx-RO_DS-Unnamed_2

Genes (221): TLCD2, ADIPOR1, TMEM209, FBH1, POU4F2, SUMO2, MCFD2, PIGBOS1, LZIC, SGIP1, HEMK2, AP4E1, ERICH5, IFT172, UNC79, GPRC5B, S100A1, PGLS, CALU, CHMP2B, CHCHD4, FXYD3, HIGD2A, GPAT3, CPZ, HMGN1, BORCS6, NRF1, FGF1, SH3BP4, CUX2, TANC2, RCN2, PAPSS2, CDV3, MYL6, LGALS3, SFXN4, DVL2, RIOK2, RAP1GAP, PCBP1, CLTB, PGRMC1, DIABLO, CDS1, ATP5PD, UBE2L6, ATP7B, DCTN2, IL17RC, GPRASP2, TUSC2, MRPL53, SMG9, ITGA11, CLSTN2, TOMM22, RBX1, DLG4, FOXN1, GCSH, TCAF1, ELOB, RPP40, TRIM23, PAQR4, RHPN1, RFFL, HMGN5, COXFA4, UBIAD1, CAMKK2, HMCN2, PRAMEF17, S100A6, TXN2, RABGGTB, SLC41A3, MAN2A2, WWP2, CLTA, NPC2, ZFHX4, S100A11, MYCBP, CERS2, NXT2, MPDU1, ZC3H14, RPP38, RAD9A, GPM6A, PPP3R1, CD99, BLTP1, MXRA5, CLSTN1, TREX1, PDGFRA, GFY, PDCD5, C12orf60, MPHOSPH8, ZBTB7B, PITPNM2, LRRC8E, RCCD1, TMEM176B, TMEM167A, DTNB, CACNB2, TUSC1, EXD1, YIPF5, SMG1, ARHGAP32, CYB561D2, GNGT2, FKBP9, COMMD8, SP100, DOHH, HDAC11, HS3ST5, ORC4, NUP62, EEF1B2, USP34, SDF2L1, PROX1, IRS2, SYAP1, SELENOT, CHGB, CCSER1, LRIF1, SKP1, TXNDC12, CDC26, SLC4A8, PYURF, NIPA1, BOLA1, CAPNS1, GAMT, TESK2, LHFPL2, HES1, TXN, ATOX1, UBTD2, ABCA7, CBLL1, MAGOH, UCHL1, PEA15, NDUFA5, KIF1B, PCDH15, SNAP91, PCNP, CIAO2B, GPT, SMIM1, MGST3, NOL8, SRFBP1, RAB11FIP2, XIRP2, TNFSF13B, MT-ATP8, CMYA5, CCS, GM2A, COL1A1, GLO1, SFN, SARAF, GFER, DAAM1, BBS9, RCL1, KSR1, SGTA, PRNP, PPP2CB, CDC42, GLE1, LRCH4, TRIR, NCBP2AS2, MCF2L, NQO2, CGAS, OCIAD2, HSPA6, SH3BP2, COQ9, MYOM2, PLAAT3, NAALAD2, SNX7, YBEY, PRPF31, ABHD13, PTBP3, MIF, VPS37A, RPLP2, CIZ1, C4A, HINT2, CPSF4, SVIP, TRAF5, COL3A1, DNAJA4, MRPL50, SHROOM3, HSD3B7
Column: 41467_2026_78065_MOESM5_ESM.xlsx-DEP_PRPF31-_vs_GFP-AAV-Unnamed_12

Genes (45): ENPP2, NOTCH3, RHOC, RDH5, CLIC6, GPNMB, CYB5R2, PRPF31, FBLN5, TNFSF13B, GAL3ST3, FXYD1, H2AX, COX17, TUBA1B, AOC2, SERPINI1, NCCRP1, RTN4, PMEL, RAB39A, YIPF2, TES, GNG4, UBXN2A, BCAT1, ALDH1A3, TRH, PPP1R1B, INF2, ARL6IP1, TGFB2, DCT, CFAP47, TPPP3, NHERF1, AQP1, RIT1, PADI2, PLD5, RHO, FABP7, FRZB, H2AC7, TFE3
Column: 41467_2026_78065_MOESM6_ESM.xlsx-DEP_PRPF31-AAV_vs_GFP-AAV-Unnamed_12

Paper: PMC13627695
